Source: Rummagene, which extracts columns of genes from supplementary tables. Genes are given as human symbols even where the study used another organism, and not in the table's order.

Genes (38): ITGB1, RPS6, PAK2, YWHAG, HSP90B1, YWHAB, FLNB, YWHAZ, RAC2, GNB1, DUSP3, RAC1, PPP2R1A, HSPA8, HSP90AB1, YWHAE, TP53, RHEB, ITGAV, ITGA2, CDC37, STAT1, CRKL, STAT3, YWHAQ, NFKB2, FLNA, HSPB1, GNB2, YWHAH, ITGA5, CDC42, ITGA3, HSP90AA1, TNC, MAP2K1, MAP2K2, RRAS
Column: 41419_2025_8220_MOESM1_ESM.pdf-2-Gene_names

Genes (22): PRKAA1, EIF4B, GYS1, PPP5C, ARRB1, NFKB1, LAMB3, PCK2, PKN1, HSPA2, EGFR, JAK1, MAP2K3, RRAS2, PAK1, RELA, PPP2R5E, CRK, ITGB5, EPHA2, LAMTOR3, SHC1
Column: 41419_2025_8220_MOESM1_ESM.pdf-3-Gene_names

Paper: PMC12808168
